Paper: PMC12537790
Gene lists read by software from the paper's tables and supplementary files (Rummagene). Names were converted to human gene symbols, whatever the organism studied; row order is not kept.

Column: fpubh-13-1697273.nxml-Table_2-Construct; fpubh-13-1697273.nxml-Table_3-Construct
Genes (5): CACNA1A, CRP, DLAT, PES1, PHB1
